Paper: PMC12561231
Source: Rummagene, which extracts columns of genes from supplementary tables. Genes are given as human symbols even where the study used another organism, and not in the table's order.

Column: bioengineering-12-01085.nxml-Table_3-Rank
Genes (17): PRSS1, ADAR, RXRA, CYP1A2, CCND1, ADA, PTGS2, ASIC1, ADRB1, DHTKD1, ACTB, SLC6A2, CASP3, ACP4, PM20D2, ADRB3, RTP1

Column: bioengineering-12-01085.nxml-Table_3-Target
Genes (6): ACHE, ASIC2, PTGS1, TBXT, CHRM1, ADRA2A

Column: bioengineering-12-01085.nxml-Table_3-Rank_1
Genes (15): BAX, PRSS1, ADK, TNF, HERC5, CASP8, F8A1, CES2, PTGS1, RXRA, ICAM1, AHCY, MAOB, PTGS2, BCL2

Column: bioengineering-12-01085.nxml-Table_3-Target_1
Genes (6): PM20D2, CCND1, HIF1A, EIF6, TBXT, KSR2

Column: bioengineering-12-01085.nxml-Table_4-Rank
Genes (15): IL6, VCP, SOD1, PRKAA1, CASP3, CD14, STAT3, CCND1, TNF, FABP1, SRD5A2, TP53, CNR2, PLA2G1B, TRPV1

Column: bioengineering-12-01085.nxml-Table_4-Target
Genes (8): HIF1A, P2RY12, IL6, TP53, AKT1, ADA, CYP1B1, NOS2
